Paper: PMC12086425
Source: Rummagene, which extracts columns of genes from supplementary tables. Genes are given as human symbols even where the study used another organism, and not in the table's order.

Column: dgae738.nxml-Table_2-PPH4
Genes (24): ABO AFF1 ARID1B CALCB DHX8 FBXL19 FMN2 INSC KLHL8 MARK3 MSRA MST1R NFIX NUFIP2 PLCB3 PLEKHG7 PPP6R2 RETREG3 RSPH14 SLCO1B1 TRMT61A TRPS1 USP3 ZC3H7B
